Paper: PMC8557621
Source: Rummagene, which extracts columns of genes from supplementary tables. Genes are given as human symbols even where the study used another organism, and not in the table's order.

Column: 13287_2021_Article_2633.nxml--Gene
Caption: A total of **1**  List of primersSLIT2Reverse: GCTTTCCTTGGGATTGCCTGSFRP2Reverse: GAGCCACAGCACCGATTTCTSCRG1Reverse: GTGGGAAATCAGGAATGGTGTTMFAP5Reverse: CAGCAAGAAACAGCAGCACCTEFEMP1Reverse: TCTACAGTTGTGCGTCCCTGCOL8A1ABCA8Reverse: TTTGGCATCAGGGATGTGCT
Genes (7): ABCA8 MFAP5 SFRP2 EFEMP1 COL8A1 SCRG1 SLIT2
